Paper: PMC7472350
Gene lists read by software from the paper's tables and supplementary files (Rummagene). Names were converted to human gene symbols, whatever the organism studied; row order is not kept.

Column: viruses-12-00811.nxml--Gene
Caption: compared to the control. Primer sets used for real-time PCR amplifications are shown in **Table 2**  Primer sequences used for real-time PCR amplificationsKGAGACGLS1GLUD1GLUD2GAPDH
Genes (4): GAPDH GLS GLUD1 GLUD2
